Paper: PMC10920991
Gene lists read by software from the paper's tables and supplementary files (Rummagene). Names were converted to human gene symbols, whatever the organism studied; row order is not kept.

Column: SRT-30-e13639.nxml-TABLE_2-Gene
Genes (10): CDH11, DNAJC3, DNMT3B, FN1, GLI3, NLGN4X, PLCG1, RPS6KB1, SLC1A2, ZNF217
